Paper: PMC12088756
Source: Rummagene, which extracts columns of genes from supplementary tables. Genes are given as human symbols even where the study used another organism, and not in the table's order.

Column: mmc1.pdf-17-Unnamed_0
Genes (16): AKT1, ARID1B, CBFB, CDH1, FOXA1, KDM6A, KMT2C, MAP3K1, MEN1, PIK3CA, PTPN22, RB1, RUNX1, TP53, USH2A, ZFP36L2

Column: mmc4.xlsx-Supp_T5_-_Enriched_mutations-Supplementary_Table_5_Mutation_enrichment
Genes (16): AKT1, ARID1B, CBFB, CDH1, FOXA1, KMT2C, MAP3K1, MED23, MEN1, NCOR2, PIK3CA, PTPN22, RB1, RUNX1, TP53, ZFHX3

Column: mmc4.xlsx-Supp_T7-Genes_3-fold_freq_ratio-Supplementary_Table_7_Genes_with_threefold_frequency_high-risk_low-risk_ratio
Genes (71): AKAP13, AMER1, ANK1, ANKRD30BL, ATXN1, BRCA2, CACNA2D3, CDH12, CHD4, COL6A3, CRNKL1, CYFIP2, DENND1B, DSCAM, DYNC2H1, ERCC6, FAM20C, FANCA, FANCD2, FAT2, FLNA, FOXA1, GOLGA6L2, HERC2, HTT, IDS, KIF16B, KMT2E, MDN1, MED23, MEN1, MGAM, MMP16, MROH9, MYO1A, MYO3A, NHSL2, NRG3, PCDH15, PCDHAC1, PHF20L1, PKHD1L1, PTPN22, RB1, RELN, RERE, RFX4, RGSL1, RSPH4A, SDK2, SEC16B, SEMA4D, SEZ6L2, SPTBN4, SRGAP2, STAB1, TAF1L, TBC1D31, TBC1D8B, TEC, THADA, THSD7A, TIAM2, TP53, TPR, UBR4, USP28, USP34, VWF, WDFY3, ZFHX3

Column: mmc4.xlsx-Supp_T12_-_Enriched_mut_common-Supplementary_Table_12_Enriched_mutations_in_patients_classified_as_high-risk_or_low-risk_across_all_three_models
Genes (7): CBFB, CDH1, FOXA1, MAP3K1, PIK3CA, RB1, TP53

Column: mmc4.xlsx-Supp_T13-DEG_onco_high_risk-Supplementary_Table_13_DEG_PIC3CA_TP53-_vs_PIC3CA-_TP53-
Genes (17): APOD, BEX1, CALML5, CLEC3A, COL2A1, CYP4Z1, EHF, KRT7, LCN2, LRRC26, LTF, MYT1, PIP, TFAP2B, TMPRSS3, TRH, VTCN1

Column: mmc4.xlsx-Supp_T15_-_Enriched_mutations-Supplementary_Table_15_Mutation_enrichment_-_excluding_samples_used_for_model_building
Genes (18): AKT1, ARID1B, CBFB, CDH1, FOXA1, KDM6A, KMT2C, MAP3K1, MED23, MEN1, PIK3CA, PTPN22, RB1, RUNX1, TP53, USH2A, ZFHX3, ZFP36L2

Column: mmc4.xlsx-Supp_T16-Genes_3-fold_freq_rat-Supplementary_Table_16_Genes_with_three-fold_frequency_high-risk_low-risk_ratio_-_excluding_samples_used_for_model_building
Genes (115): ADAMTS2, ADGRL3, ADGRV1, ANKRD30BL, ANKRD36C, ARID1B, ATP9A, ATR, BRCA2, CACNA2D3, CDH12, CDH9, CDK12, CEP350, CMYA5, COL4A5, COL6A3, CPAMD8, CPS1, CR1, CRNKL1, DENND1B, DNAH7, DNM3, DOCK10, DYNC2H1, EGFR, EMC1, EPPK1, ERCC6, FAM86B1, FANCA, FANCD2, FGFR2, FOXA1, GAPVD1, GOLGA6L2, GRIK2, HEATR6, HERC2, IARS1, IDS, KDM3A, KDM6A, LAMA4, LRRC7, LTBP2, MAP2, MBD6, MDN1, MED12L, MEN1, MICAL2, MORC1, MROH9, MYH7, MYO3A, MYO5B, NHS, NHSL2, NID1, NIN, NPAS4, NRAP, NRG3, OBSL1, PCDH9, PCDHA11, PCDHAC1, PCDHB7, PKHD1L1, PRKCE, PRRC2B, PTPN22, PTPRB, RB1, RBM6, RELN, RERE, RFX4, RSPH4A, SCN10A, SDK2, SEMA4D, SETDB1, SEZ6L2, SHANK2, SMG1, SPAG17, SPTBN4, SRGAP2, TAF1L, TAOK3, TBC1D31, TBL1XR1, TCHH, TEC, THADA, THSD7A, TIAM2, TLR4, TMEM132D, TP53, TPR, TRPM8, USP28, USP34, VPS13A, VWF, WDFY3, WDR6, WHR1, YLPM1, ZFC3H1, ZNF804B
